Paper: PMC7417729
Gene lists read by software from the paper's tables and supplementary files (Rummagene). Names were converted to human gene symbols, whatever the organism studied; row order is not kept.

Column: JCMM-24-9028-s002.xlsx-Different_Gene-Unnamed_1
Caption: before and after piRNA‐823 intervention and positively correlated with the content of piRNA‐823 (Table **S2**)  Table S2  Click here for additional data file
Genes (239): DEPTOR, TMSB4X, RGCC, TXNDC16, SYNE2, TLE1, CENPF, NAP1L5, SLC7A2, TNS3, TBC1D3L, CCN1, RNPC3, KLRK1, KRT23, KLHL24, CEP68, PFKFB4, VSNL1, SLC1A3, CDKN1C, NAV3, DDIT4, EMP1, TIGAR, NUP160, HOXC6, TRIM23, EGLN3, BFSP1, RPS29, NFIB, CYBRD1, AMY1B, TBC1D3H, AMOTL2, RNF213, BDNF, ATP6V1A, LZTFL1, ZNF362, BCL2L1, TAF13, PINK1, NLRP4, PRRC2C, LEMD1, SAV1, IRS2, RBL2, CDKN1A, CRIM1, CLYBL, KLF7, TMEM259, KLRC4-KLRK1, ZNF608, PHF3, FRAT2, CYP24A1, CGRRF1, UBALD2, TSHZ1, ACVR2B, INPP4B, STARD4, CTHRC1, TIMP3, PHLDA2, IER5L, SIM2, S100A14, MMUT, VGF, RNASE4, ACSM3, TBC1D3E, THRA, ZNF175, TBC1D3I, ZMAT3, ATP9A, EGLN1, PTP4A1, SQSTM1, ANK1, CRIPT, FAM117B, FZD2, BTNL9, FOXP1, H2BC15, SAT1, RPL28, RUNX3, ZNF33B, SHC1, TBC1D3B, WNT3, DNAJB4, MSMO1, FAM149A, SPEN, GDA, GDF15, PELI2, ZMIZ1, GPRC5A, CLMB, TBC1D3F, PCMTD1, TRAF4, AMY1A, SPAG1, PLSCR4, CYP2F1, SCD, MTURN, HLA-A, AMY2A, RCOR3, KLHDC2, ACBD7, PHLDB2, IQGAP2, KLRC3, LONRF2, IDNK, FRAS1, PARVA, OVOL2, FBLN1, ZNF181, BAZ2B, ZFP62, SERPINB5, HECA, WBP4, TNFSF4, PDK2, ARRDC3, SIRT5, SELENOP, ANGPTL4, DCAF4, BHLHE40, FAHD2B, KIAA1958, MBNL2, PDCD4, P4HA2, SMARCC1, ORC3, MAGI1, ATF2, MZT2A, TBL1X, FBXL20, AMY1C, INSR, ARNT2, ST6GAL1, EZH1, PCBD2, NADK2, CCDC77, ZNF19, CEMIP, CXCL8, SOCS3, SOCS1, FTH1, PPOX, WSB1, HOXB5, ENY2, GSTO2, ANKRD37, PDK4, CLDN3, HOXA7, ZBED2, BACC1, RIOK3, G6PD, HFE, CTDSP2, ALDOC, UGGT2, CEP57, ZNF84, HDAC5, MXI1, INSIG1, TMT1A, ARG2, TBC1D3K, TLCD5, PKIB, WIPI2, CCN2, MYB, CDK19, TBC1D3, PLCH1, TBC1D3G, BLID, SLC2A12, TNFRSF10C, ODAD2, IRF9, AMY2B, BCAR3, IGF1R, NR2F1, MPP3, NFAT5, SP100, PTCH1, OSR2, HMGCS1, VCAN, COQ8A, BTG2, DHRS2, P4HA1, VMP1, IL17RD, TCF7L2, BNIP3, SUSD2, SHROOM3, TBC1D3C, ANK3, REPS2, BDH1, BRD8, CCDC28A, CAV1
